Paper: PMC5780074
Source: Rummagene, which extracts columns of genes from supplementary tables. Genes are given as human symbols even where the study used another organism, and not in the table's order.

Column: mmr-17-01-1219.nxml--Unnamed_1; mmr-17-01-1219.nxml--Unnamed_3
Caption: genes were significantly hypermethylated and hypomethylated, respectively, in the CRSwNP-NP clusters compared with controls (**Table I**)  Genes with altered methylation statuses in nasal polypsEnsemble accessionENSG00000231868ENSG00000187017ENSG00000171533ENSG00000008382ENSG00000154839ENSG00000138134ENSG00000031081ENSG00000241155ENSG00000171522ENSG00000159885ENSG00000225472ENSG00000188282ENSG00000064218ENSG00000112333ENSG00000070159ENSG00000081087ENSG00000166126ENSG00000186522ENSG00000180357ENSG00000188916ENSG00000171345ENSG00000172572ENSG00000181291ENSG00000180071ENSG00000185551ENSG00000185008ENSG00000154734ENSG00000187714
Genes (25): ADAMTS1 AMN ANKRD18A ARHGAP31 DMRT3 ESPN INSYN2A KRT19 MAP6 MPND NR2E1 NR2F2 OSTM1 PDE3A PTGER4 PTPN3 ROBO2 RUFY4 SEPTIN10 SKA1 SLC18A3 STAMBPL1 TMEM132E ZNF222 ZNF609
